Gene lists read by software from the paper's tables and supplementary files (Rummagene). Names were converted to human gene symbols, whatever the organism studied; row order is not kept.

Genes (15): GFPT2, MRTFA, ACTB, KLF4, SREBF1, CD68, ACTA2, MYOCD, GFPT1, SRF, CCL2, TAGLN, LGALS3, OGT, PSMC1
Column: v1.xml--Protein

Paper: PMC7251964
